Paper: PMC6135876
Source: Rummagene, which extracts columns of genes from supplementary tables. Genes are given as human symbols even where the study used another organism, and not in the table's order.

Column: Table_1.DOCX-4-gene
Caption: We further performed survival and prognostic analyses of the 50 lncRNAs, 1**6**  The prognostic differently expressed RNAs involved in ceRNA network by multivariate cox regression analysis. *P < 0.05  Click here for additional data file
Genes (13): ZBTB47, ANGPTL2, MAP1B, PTPRD, FASN, RASSF2, BCL2, RAB11FIP2, RECK, PTPRM, CITED2, ERG, E2F1
